Source: Rummagene, which extracts columns of genes from supplementary tables. Genes are given as human symbols even where the study used another organism, and not in the table's order.

Genes (5): WEE1, CHEK1, ATR, AKT1, MAP2K7
Column: main.nxml-Table_2-Target

Paper: PMC10840364
